Source: Rummagene, which extracts columns of genes from supplementary tables. Genes are given as human symbols even where the study used another organism, and not in the table's order.

Genes (5): GRIN2D, ADRB2, DRD2, CHRM3, ITGA5
Column: v1.xml-Table_IV-Major_receptor_pathway

Paper: PMC13573272
